Paper: PMC10946552
Source: Rummagene, which extracts columns of genes from supplementary tables. Genes are given as human symbols even where the study used another organism, and not in the table's order.

Column: mbrc-13-89.nxml-Table_1-Gene
Genes (5): CDH1 MMP2 MSH2 TCEAL1 MLH1

Column: mbrc-13-89.nxml-Table_2-Gene
Genes (6): DNMT1 HDAC3 HDAC1 HDAC4 SIRT1 HDAC2
